Gene lists read by software from the paper's tables and supplementary files (Rummagene). Names were converted to human gene symbols, whatever the organism studied; row order is not kept.

Genes (5): ABCB8, CIAO1, ACO1, AOC1, DPYD
Column: 12672_2024_Article_1089.nxml-Table_1-Gene_symbol

Paper: PMC11178724
